Paper: PMC12609544
Source: Rummagene, which extracts columns of genes from supplementary tables. Genes are given as human symbols even where the study used another organism, and not in the table's order.

Column: molecules-30-04280.nxml-Table_1-Catalyst_Sample
Genes (7): C2, C3, C4A, C5, C6, C7, C9
